Paper: PMC9881382
Source: Rummagene, which extracts columns of genes from supplementary tables. Genes are given as human symbols even where the study used another organism, and not in the table's order.

Column: 13075_2023_Article_2989.nxml--Gene
Caption: Two hundred eighty-six proteins out of the **1**  Proteins of interest in the discovery cohort after bagging validationNCR3COL18A1FGF2ECM1FGF18GPIFN1RPS27APAFAH1B2FABP1
Genes (10): COL18A1, ECM1, FABP1, FGF18, FGF2, FN1, GPI, NCR3, PAFAH1B2, RPS27A
